Source: Rummagene, which extracts columns of genes from supplementary tables. Genes are given as human symbols even where the study used another organism, and not in the table's order.

Genes (414): ABCA4, ABCD1, ABI1, ABL1, ABL2, ABRAXAS1, ACD, AFF1, AKAP9, AKT1, AKT2, ALDH2, ALK, AMER1, APC, ARHGAP26, ARHGEF12, ARID1A, ARID2, ARID5B, ASXL1, ATIC, ATM, ATR, ATRX, AXIN2, BAP1, BARD1, BCL10, BCL11A, BCL11B, BCR, BIRC3, BLM, BMP4, BMPR1A, BRAF, BRCA1, BRCA2, BRIP1, BTK, BUB1B, CAMTA1, CANT1, CARD11, CARS1, CASP10, CASP8, CBFA2T3, CBL, CBLB, CBLC, CCNB1IP1, CCND1, CCND2, CCND3, CCNE1, CD274, CD74, CD79A, CD79B, CDC25A, CDC73, CDH1, CDH11, CDK12, CDK4, CDK6, CDKN1A, CDKN1C, CDKN2A, CDKN2C, CDX2, CEBPA, CHEK2, CHN1, CIC, CIITA, CLP1, CNBP, CREB1, CREBBP, CRTC1, CTNNB1, CYLD, DAXX, DDB2, DDX5, DDX6, DEK, DICER1, DIP2B, DIS3L2, DKC1, DNM2, DNMT3A, DUSP10, EBF1, ECT2L, EGFR, EIF3H, EIF4A2, ELANE, ELK4, EP300, EPCAM, ERBB2, ERCC1, ERCC2, ERCC3, ERCC4, ERCC5, ETV6, EXT1, EXT2, EZH2, EZR, FANCA, FANCB, FANCC, FANCD2, FANCE, FANCF, FANCG, FANCI, FANCL, FANCM, FAP, FBXO11, FBXW7, FCRL4, FGFR1, FGFR2, FGFR3, FH, FHIT, FLCN, FLNA, FLT3, FOXL2, FOXO1, FOXO3, FOXO4, FOXP1, FRG1, FRG2, FUBP1, G6PC3, GAR1, GATA1, GATA2, GATA3, GNA11, GNAQ, GNAS, GPC3, GREM1, H3-3A, HAX1, HEY1, HOXA11, HOXA13, HOXB13, HRAS, IDH1, IDH2, IGF2R, IKZF1, IL2, IL21R, IL6ST, IL7R, IRF4, ITK, JAK1, JAK2, JAK3, JUN, KAT6A, KAT6B, KDM5A, KDM5C, KDM6A, KDR, KIT, KLF6, KLK2, KMT2A, KMT2C, KMT2D, KRAS, KTN1, LAMA5, LASP1, LCK, LCP1, LIFR, LRIG3, MAF, MAFB, MAML2, MAP2K1, MAP2K2, MAP2K4, MAX, MDM2, MDM4, MECOM, MED12, MEN1, MET, MFN2, MITF, MLH1, MLLT6, MN1, MNX1, MPL, MRE11, MSH2, MSH6, MSI2, MSN, MTCP1, MUC1, MUTYH, MYB, MYC, MYCL, MYCN, MYD88, MYNN, NACA, NBN, NCOA1, NCOA2, NCOA4, NDRG1, NF1, NF2, NFE2L2, NFKB2, NHP2, NIN, NKX2-1, NOP10, NOTCH1, NOTCH2, NPAT, NPM1, NR4A3, NRAS, NSD1, NTHL1, NTRK1, NTRK3, NUMA1, NUP214, NUP98, OLIG2, OTX2, PALB2, PALLD, PAX5, PAX8, PBRM1, PCM1, PDCD1LG2, PDGFB, PDGFRA, PDGFRB, PER1, PHF6, PHOX2B, PIK3CA, PIK3R1, PIM1, PINK1, PMEL, PML, PMS1, PMS2, POLD1, POLD3, POLE, POT1, POU2AF1, POU2AF3, POU5F1, PPARG, PPM1D, PPP2R1A, PRCC, PRDM1, PRF1, PRKAR1A, PRRX1, PSIP1, PTCH1, PTEN, PTPN11, RAB27A, RAD50, RAD51B, RAD51C, RAD51D, RAF1, RAG1, RAG2, RALGDS, RAP1GDS1, RB1, RBM8A, RECQL4, REL, RET, RHBDF2, RHOH, RHPN2, RINT1, RMI2, ROS1, RPL11, RPL35A, RPL5, RPS17, RPS19, RPS20, RPS24, RPS7, RTEL1, RUNX1, SBDS, SCG5, SCN9A, SDC4, SDHA, SDHAF2, SDHB, SDHC, SDHD, SET, SETD2, SF3B1, SH2B3, SH2D1A, SHOC2, SHROOM2, SLC34A2, SLCO2A1, SMAD4, SMAD7, SMAD9, SMARCA4, SMARCB1, SMC1A, SMO, SOCS1, SOS1, SOX2, SPRED1, SRGAP3, SRSF2, SRSF3, STK11, STX11, STXBP2, SUFU, SYK, TCF12, TCF7L1, TCF7L2, TENT5C, TERF2IP, TERT, TET1, TET2, TFE3, TFPT, TGFBR1, TGFBR2, THRAP3, TINF2, TMEM127, TMPRSS2, TNFAIP3, TNFRSF14, TNFRSF17, TOP1, TP53, TRIM24, TSC1, TSC2, TSHR, TYK2, U2AF1, UNC13D, VHL, VTI1A, WAS, WIF1, WRAP53, WRN, WT1, XPA, XPC, XPO1, XRCC2, XRCC3, XRCC6, YWHAE, ZBTB16, ZNF331, ZRSR2
Column: pone.0194098.s002.xlsx-cancer_gene_list-Gene
Caption: in Man (OMIM) [18], the LOVD database [19] and the literature [2, 7, 20–23]; **S2 Table**  Information on the genes selected to make up the ‘cancer’ gene list and the DNA repair gene list.Tab 1: ‘cancer’ gene list, showing official gene symbol, classification of cancer gene, NCBI gene ID, cytogenetic location and a brief summary of encoded protein function and/or role in cancer.Tab 2: DNA repair gene list, showing official gene symbol, NCBI gene ID, cytogenetic location and a brief summary of the encoded protein function.(XLSX)  Click here for additional data file

Genes (116): ACTR5, ALKBH2, ALKBH3, APBB1, APEX1, APTX, ATM, ATR, BRCA1, BRCA2, BRIP1, CBX8, CCNH, CDK7, CUL4A, CUL4B, DCLRE1A, DDB1, DDB2, ERCC1, ERCC2, ERCC3, ERCC4, ERCC5, ERCC6, ERCC8, FAAP100, FAAP24, FAN1, FANCA, FANCB, FANCC, FANCD2, FANCE, FANCF, FANCG, FANCL, FANCM, FEN1, GTF2H1, GTF2H2, GTF2H3, GTF2H4, HMGB2, INO80, LIG1, LIG3, LIG4, MAD2L2, MDC1, MGMT, MLH3, MNAT1, MRE11, MSH3, MSH6, MUTYH, NBN, NEIL1, NTHL1, OGG1, PALB2, PARG, PCNA, PMS1, PMS2, POLB, POLD1, POLD2, POLD3, POLD4, POLE, POLE2, POLE3, POLE4, POLH, POLK, POLL, POLQ, PRKDC, RAD1, RAD23B, RAD50, RAD51, RAD52, RBBP8, REV1, REV3L, RFC1, RFC2, RFC3, RFC4, RFC5, RNF168, RPA1, RPA2, RPA3, RUVBL2, SLX4, SMUG1, TDG, TDP1, TP53, TP53BP1, TP63, TP73, UBE2T, WRN, WRNIP1, XAB2, XPA, XPC, XRCC1, XRCC4, XRCC5, XRCC6
Column: pone.0194098.s002.xlsx-DNA_repair_gene_list-Gene

Genes (29): ALK, APC, ATR, BAP1, BRCA1, BRCA2, CBL, CDH1, CDK4, DICER1, FH, GATA2, MLH1, MSH2, MSH6, NF1, NF2, PALB2, PAX5, PMS2, PTCH1, RB1, RET, RUNX1, SDHC, STK11, TERF2IP, TSC1, TSC2
Column: pone.0194098.s003.xlsx-MultCaCa_AD-Gene
Caption: of less than 1:2000 (33 missense, 1 splicing, 1 nonsense, and 2 non-frameshift in/dels); **S3 Table**  UK10K control population and multiple cancer case population raw genetic data for each of the gene classification groups.(XLSX)  Click here for additional data file

Genes (59): ACD, ALK, APC, ATR, BAP1, BMPR1A, BRAF, BRCA1, BRCA2, CBL, CDC73, CDH1, CDK4, CDKN2A, CEBPA, DICER1, EPCAM, FH, GATA2, KRAS, MAP2K1, MAP2K2, MAX, MEN1, MLH1, MSH2, MSH6, NF1, NF2, PALB2, PAX5, PHOX2B, PMS2, PRKAR1A, PTCH1, PTEN, PTPN11, RAF1, RB1, RET, RUNX1, SDHAF2, SDHB, SDHC, SHOC2, SMAD4, SMAD9, SMARCA4, SMARCB1, SOS1, SUFU, TERF2IP, TMEM127, TP53, TSC1, TSC2, VHL, WT1, XRCC3
Column: pone.0194098.s003.xlsx-UK10K_AD-Gene

Genes (20): ATM, BLM, BRIP1, DDB2, ERCC3, ERCC4, ERCC5, FANCA, FANCC, FANCD2, FANCF, FANCI, FANCM, MUTYH, NTHL1, RAD51C, RECQL4, SH2B3, SLCO2A1, WRN
Column: pone.0194098.s003.xlsx-MultCaCa_AR-Gene

Genes (30): ATM, BLM, BRIP1, DDB2, ERCC1, ERCC2, ERCC3, ERCC4, ERCC5, FANCA, FANCC, FANCD2, FANCE, FANCF, FANCG, FANCI, FANCL, FANCM, MUTYH, NBN, NHP2, NTHL1, RAD51C, RECQL4, SH2B3, SLCO2A1, TERT, WRN, XPA, XPC
Column: pone.0194098.s003.xlsx-UK10K_AR-Gene

Genes (31): ARHGEF12, ARID1A, ARID2, ASXL1, AXIN2, BCL10, BUB1B, CAMTA1, CBFA2T3, CDH11, CDKN1A, CREBBP, FOXO1, IDH1, IGF2R, LRIG3, MAFB, MN1, NDRG1, NOTCH1, NR4A3, PBRM1, PML, PMS1, PRDM1, SMO, SOCS1, SYK, TET2, TNFAIP3, TRIM24
Column: pone.0194098.s003.xlsx-MultCaCa_TSG-Gene

Genes (54): ARHGEF12, ARID1A, ARID2, ASXL1, AXIN2, BARD1, BCL10, BCR, BUB1B, CAMTA1, CASP8, CBFA2T3, CDH11, CDKN1A, CHEK2, CREBBP, CYLD, ETV6, EXT1, EXT2, FBXW7, FHIT, FLCN, FOXO1, FOXO3, FOXO4, FOXP1, GPC3, HOXB13, IDH1, IGF2R, KLF6, LRIG3, MN1, MUC1, NCOA4, NDRG1, NOTCH1, NR4A3, PBRM1, PHF6, PML, PMS1, PRDM1, SMO, SOCS1, SYK, TCF7L2, TET2, TFE3, TNFAIP3, TRIM24, WIF1, ZBTB16
Column: pone.0194098.s003.xlsx-UK10K_TSG-Gene

Genes (18): ABL1, ABL2, EGFR, ERBB2, FGFR1, FGFR3, ITK, JAK1, JAK2, JAK3, KIT, LCK, NTRK1, NTRK3, PDGFRA, PDGFRB, ROS1, TYK2
Column: pone.0194098.s003.xlsx-MultCaCa_Kinase-Gene

Genes (23): ABL1, ABL2, BTK, EGFR, ERBB2, FGFR1, FGFR2, FGFR3, FLT3, ITK, JAK1, JAK2, JAK3, KDR, KIT, LCK, MET, NTRK1, NTRK3, PDGFRA, PDGFRB, ROS1, TYK2
Column: pone.0194098.s003.xlsx-UK10K_Kinase-Gene

Genes (96): ABCA4, ABCD1, ABI1, AFF1, AKAP9, AKT2, AMER1, ARID5B, ATIC, BCL11A, BCL11B, BIRC3, CANT1, CARD11, CBLB, CBLC, CD79A, CDK12, CIC, DDX6, DIP2B, DKC1, DNMT3A, ELANE, EP300, FAP, GNAS, HOXA11, IDH2, IL7R, IRF4, JUN, KAT6A, KDM5A, KDM6A, KLK2, KMT2A, KMT2C, KMT2D, KTN1, LAMA5, LIFR, MAML2, MDM2, MDM4, MECOM, MED12, MLLT6, MPL, MYC, MYCL, NCOA2, NFKB2, NIN, NOTCH2, NPAT, NPM1, NUMA1, NUP214, NUP98, PALLD, PAX8, PCM1, PIM1, PINK1, PMEL, POLD1, POLD3, POLE, POT1, PPARG, PPM1D, RAD50, RAG1, RAG2, RALGDS, RAP1GDS1, RHBDF2, RPS20, RPS24, RTEL1, SCN9A, SDC4, SETD2, SF3B1, SHROOM2, SMAD7, SRGAP3, SRSF2, TET1, TGFBR1, TGFBR2, TMPRSS2, TSHR, UNC13D, ZNF331
Column: pone.0194098.s003.xlsx-MultCaCa_OtherCG-Gene

Genes (217): ABCA4, ABCD1, ABI1, ABRAXAS1, AFF1, AKAP9, AKT1, AKT2, ALDH2, AMER1, ARHGAP26, ARID5B, ATIC, ATRX, BCL11A, BCL11B, BIRC3, BMP4, CANT1, CARD11, CARS1, CASP10, CBLB, CBLC, CCNB1IP1, CCND1, CCND2, CCND3, CCNE1, CD274, CD74, CD79A, CD79B, CDC25A, CDK12, CDK6, CDX2, CHN1, CIC, CIITA, CLP1, CNBP, CREB1, CRTC1, CTNNB1, DAXX, DDX5, DDX6, DEK, DIP2B, DIS3L2, DKC1, DNMT3A, DUSP10, EBF1, EIF3H, ELANE, ELK4, EP300, EZH2, EZR, FANCB, FAP, FBXO11, FLNA, FOXL2, FUBP1, G6PC3, GAR1, GATA1, GATA3, GNA11, GNAQ, GNAS, HAX1, HEY1, HOXA11, HOXA13, IDH2, IKZF1, IL21R, IL6ST, IL7R, IRF4, JUN, KAT6A, KAT6B, KDM5A, KDM5C, KDM6A, KLK2, KMT2A, KMT2C, KMT2D, KTN1, LAMA5, LASP1, LCP1, LIFR, MAML2, MDM2, MDM4, MECOM, MED12, MFN2, MITF, MLLT6, MNX1, MPL, MRE11, MSI2, MSN, MYB, MYC, MYCL, MYCN, MYD88, MYNN, NACA, NCOA1, NCOA2, NFE2L2, NFKB2, NIN, NKX2-1, NOTCH2, NPAT, NPM1, NSD1, NUMA1, NUP214, NUP98, OLIG2, OTX2, PALLD, PAX8, PCM1, PDCD1LG2, PDGFB, PER1, PIK3CA, PIK3R1, PIM1, PINK1, PMEL, POLD1, POLD3, POLE, POT1, POU2AF1, POU2AF3, POU5F1, PPARG, PPM1D, PPP2R1A, PRCC, PRF1, PRRX1, PSIP1, RAB27A, RAD50, RAD51B, RAD51D, RAG1, RAG2, RALGDS, RAP1GDS1, REL, RHBDF2, RHOH, RHPN2, RINT1, RMI2, RPL11, RPL5, RPS19, RPS24, RPS7, RTEL1, SCG5, SCN9A, SDC4, SET, SETD2, SF3B1, SH2D1A, SHROOM2, SLC34A2, SMAD7, SMC1A, SPRED1, SRGAP3, STX11, STXBP2, TCF12, TCF7L1, TET1, TFPT, TGFBR1, TGFBR2, THRAP3, TINF2, TMPRSS2, TNFRSF14, TNFRSF17, TOP1, TSHR, U2AF1, UNC13D, VTI1A, WAS, WRAP53, XPO1, XRCC2, XRCC6, ZNF331, ZRSR2
Column: pone.0194098.s003.xlsx-UK10K_OtherCG-Gene

Genes (34): ACTR5, ALKBH3, APBB1, APEX1, APTX, CCNH, CUL4A, DCLRE1A, DDB1, ERCC6, ERCC8, FAN1, INO80, MDC1, MLH3, MSH3, NEIL1, OGG1, POLD4, POLE2, POLH, POLK, POLL, POLQ, RAD51, RAD52, RBBP8, REV3L, RNF168, SLX4, TP53BP1, WRNIP1, XRCC4, XRCC5
Column: pone.0194098.s003.xlsx-MultCaCa_DNArep-Gene

Genes (67): ACTR5, ALKBH2, ALKBH3, APBB1, APEX1, APTX, CCNH, CDK7, CUL4A, CUL4B, DCLRE1A, DDB1, ERCC6, ERCC8, FAN1, GTF2H1, GTF2H3, GTF2H4, HMGB2, INO80, LIG1, LIG3, LIG4, MAD2L2, MDC1, MGMT, MLH3, MNAT1, MSH3, NEIL1, OGG1, PCNA, POLB, POLD2, POLD4, POLE2, POLE4, POLH, POLK, POLL, POLQ, RAD1, RAD23B, RAD51, RAD52, RBBP8, REV1, REV3L, RFC2, RFC3, RFC4, RFC5, RNF168, RPA1, RPA2, RUVBL2, SLX4, SMUG1, TDG, TDP1, TP53BP1, UBE2T, WRNIP1, XAB2, XRCC1, XRCC4, XRCC5
Column: pone.0194098.s003.xlsx-UK10K_DNArep-Gene

Paper: PMC5894988
